Gene lists read by software from the paper's tables and supplementary files (Rummagene). Names were converted to human gene symbols, whatever the organism studied; row order is not kept.

Genes (286): SIGLEC1 XAF1 NOCT TRIM22 KHK EGF CLEC12B EPB41L3 LEPR C2 XRN1 SPATS2L CYP4F12 SLC35E2B GRAMD1B ISG15 CLIP2 PTOV1 CMTM5 GNAZ TAL1 SH3GLB2 DTX3L PPP2R1A TRIM58 PARP9 PTPRN2 IFI44 OSBP2 STAT1 S1PR2 TSPAN33 RNF213 CADM4 VSIG4 HERC6 GPR162 RAB20 USP6NL SEC14L5 OAS2 MTHFD2 GP9 FOXO1 OAS3 CTTN MPIG6B RCC1 GP1BB PROCA1 PF4 ORM1 IFI44L IDO1 PSMA6 PYCR2 ESAM NRGN ALOX12 APOL1 SYVN1 FBXO6 UBXN6 NAGK GNG11 IFIT1 ZBP1 RCBTB2 IFIT5 GPR65 AMFR SLC35B3 MS4A4A ERI1 IFI6 PIK3AP1 DMTN SERPING1 TDRD7 C1orf35 MEI1 EPSTI1 NUB1 CRTC1 ZFAT LAP3 LTBP1 CHURC1 PF4V1 IRF7 SREBF2 C3AR1 ITGB3 CRAT TUBB1 TSPAN9 CALHM6 SAMD9L ENDOD1 SMOX CEP192 SNX15 SPARC CDKN1A POLR2I ENKUR PEAR1 DHX58 TBCB FCGR1A H3C10 ALAS2 JAM3 STAT2 IFIT3 MYBL2 PFKP ADK PRUNE1 TMEM45B IFT88 STIM2 EMP1 SAMD9 EIF2AK2 PLA2G12A DAB2 EEF1AKMT3 CLU PIGY DDX60L POU2AF1 MYL9 GMPR MBD5 TUFM ELOVL7 UBE2L6 USP18 CMPK2 HPCAL4 ZNF347 ACVR1 DAAM1 APOL6 PITPNM2 NOTCH4 GIPC3 PDE6B RTP4 NUDT7 ITGA2B TEDC1 TMEM123 GAS2L1 PCSK6 ETV7 CPNE5 TRPM3 CD300A DHX32 HERC5 VWF ZNF670 FAXDC2 HBG2 RSAD2 BATF2 SNCA KCNN4 PRKAR2B EHD3 LY6E TRIM5 NCKAP1L CMTM3 SERPINE1 TREML1 TTF2 P2RX5 RIGI C1orf198 H1-2 MAPK11 TSLIG2 GPR15 TBK1 COPS3 PDE5A CLEC12A TNS1 EPM2A ZNF608 PGRMC1 PUS1 TBC1D13 DDX60 IL15RA ISYNA1 SYNE3 ASAP2 TSPAN4 GBP5 GBP4 TMEM40 ARHGAP6 AGRN PROS1 ABLIM3 MX1 SLC4A1 PML LILRA4 GP6 MUSTN1 ZKSCAN4 PRKAR1B MTURN APOL2 CERKL XRCC3 CACNA1E MGAT4B DOCK4 PTGS1 SRBD1 SHMT1 SF3A2 BEND2 BEX3 RGS6 IFIT2 ZNF107 PARP14 GM2A CAVIN2 NUDT1 LGALS3BP LAMP3 ATP9A THOC3 POLR2J3 GALM RSRC1 NEO1 CNNM3 CD274 SH3TC2 LY6G6F PPBP CTDSPL GP1BA CYP4V2 TIFA FHL1 OASL GBP1 SH3BGRL2 NECTIN2 MCM5 COQ2 SELP ARHGAP32 KLHL14 SLC25A20 PAOX SCARF1 TSC22D1 OAS1 VPS13C IFIH1 IFI35 ZCCHC2 TCEA2 ZNF738 TNFSF4 NOD2 PBX1 SOX12 GGTA1 PARVB VAMP5 RBM14 MPZL1 BST2 ACRBP
Column: NIHMS650921-supplement-14.xlsx-Sheet1-Unnamed_5

Genes (173): DONSON RUFY4 ENKUR MLXIPL AKR1A1 LIMS1 IGF2BP2 ZNF691 HEATR3 DAB2 DYNLL2 PROS1 PCSK6 HIRA PRR12 USP6NL FMNL2 CDKN1A TTC7A ERLIN2 TAGLN EHHADH CAVIN2 CLEC1B NEK3 AAK1 ODC1 PF4 GIPC3 MS4A6A RGS6 MYLIP FOLR2 TENT4B SERPINE1 EGFL7 GJC1 CTTN SPARC HAUS2 NEXN LTF SELP RGS10 NOCT CYB561D2 CCDC102A CPM SNCA PTGS1 SAT2 ADA2 HEMGN CD151 ZNF16 TREML1 EGF MEST OCRL PEX10 MX1 TRIM58 MECP2 PDE5A C5orf34 JAM3 TNS1 AKAP19 ETFRF1 GUCY1B1 SESN2 PDZK1IP1 PGRMC1 BEX3 CCDC122 PEAR1 SLC50A1 PPBP MYL9 PRR7 GTPBP2 DMTN NOP16 DPP3 CASTOR1 CD1A TRIM5 CTDSPL MTMR11 PPCS F13A1 CYP51A1 MGLL FRMD4B TNFSF4 ELOVL7 PNPT1 QTRT2 NUDT7 RPP40 FHL1 ARID1B SAP30L ITPRIPL1 EPHB2 CTSH C1orf122 BRPF3 LTBP1 PARVB LMNA KRT8 FAM199X RETSAT ZNF584 ITGB5 GAS2L1 TMEM62 EMP1 FASTKD1 HARBI1 MYCT1 SH3TC2 LY6G6F SLC35D2 MPIG6B ABCA1 LPCAT1 TPK1 CACNA2D2 GTF2F2 TMEM40 FAXDC2 CALCRL RIOX2 PCBD1 CXCL10 GLCE ASAP2 IGF2BP3 SIK2 GNG11 POLA2 LRMDA MTURN RASGRP3 ADSL XYLT1 PAXIP1 SIGLEC1 MRPS17 ANXA2 DHX32 UBE2E2 ZNF79 POLL GNPDA1 TUBB1 BMAL2 ESAM CBX4 SFXN4 PDCL TNFSF8 SLC5A3 ABLIM3 TSPAN4 ITGB3 TRMT6 GMPR MMUT ORMDL2 CRIM1
Column: NIHMS650921-supplement-14.xlsx-Sheet1-Unnamed_10

Genes (175): PIK3AP1 NUCB1 EPSTI1 IFIT3 AGA AIM2 DNAJB5 SIAH1 NCAM1 RSAD2 MAFB RTP4 OASL CTNNBL1 KLHL12 CCRL2 TRIM22 TPP1 PRAG1 CD274 SIGLEC1 PARP14 TDRKH FRMD3 BTN3A3 SERPING1 SRBD1 IFI6 MS4A4A TAP1 EXT2 ALKBH2 SPNS3 CKAP2 PSMD10 NAAA DDX60 DAAM2 CMTR1 NLRP2 FLVCR2 SGK1 ZC3HAV1 GUSB IFI44L BLTP1 XAF1 PSME2 IFIT5 RNF213 SCAPER LGALS3BP IFIT2 EIF2AK2 IL15 DDB2 CD40 APOBEC3D KLHDC10 CFH IFIH1 SUMO2 ENTR1 LAP3 C6orf47 KLRC2 SP140 PML MYL9 SPRED1 EWSR1 STIM2 RELL1 SLAMF8 GBP5 SCIMP MOV10 BATF2 QTGAL SAP30 APOL6 DHRS9 GBP1 RPS18 CCL3 C5 SLFN11 OTX1 TRIM44 PLCH2 GBP4 RGMB GRAMD1B TNXB HERC5 PROS1 DDX60L IFI35 FASLG NECTIN2 COX7A2L HEBP1 KLHL14 CMPK2 USP18 LOXL2 MYOF PCGF3 MERTK FSTL1 SHFL GADD45A LMLN STAT2 PARP9 DPY19L1 CTSL PARP11 BTN3A1 SNRPG JRKL IFI44 SLC22A23 C18orf54 OAS3 MRPS7 PGAP1 GPD2 TMEM169 XRN1 TMEM176B ADA ZNF608 ZNF697 NAPA TMEM268 ACP2 RGL1 LACC1 NUB1 KIF21A UBE2L6 DHX58 TYW1 ABI3 GALM DENND1A OAS1 GTF2H4 SLC20A1 TCN2 PDE1B TSPAN2 AHI1 RIMKLB LY6E TDRD9 IRF2 MX1 BTN3A2 ANKRD55 AK3 FMNL2 SESTD1 NAPB SPATS2L EXOSC4 GFI1B VCPIP1 GSTM1 ERCC8 FN3KRP TCTN1 OAS2 TAP2
Column: NIHMS650921-supplement-14.xlsx-Sheet1-Unnamed_15

Genes (58): TOP2A GBP1 RSAD2 NEDD4 OSGIN1 ZNG1A HSPE1 DNAJB5 GCNA CDADC1 REC8 FAM111B GSTM2 RBM43 OLFM4 SLC46A2 DHRS9 ZNF747 MORF4L1 BUB1 PGGHG DECR2 ZNF483 RABEP2 MAN2C1 OASL GSTM1 ZSCAN22 DNA2 ANKRD34B NANOS1 IFI44L USP18 PFKM SLC25A15 NECAB3 SLC2A4RG DDX60 KCNJ15 EPSTI1 CD274 SLC25A14 RDX SPACA6 LAMP3 GBGT1 ETV7 DAGLA ADAMTS10 NECTIN2 FRMD3 NUMBL CCDC136 MRPS21 AIM2 ZNF850 SLC24A1 MMP17
Column: NIHMS650921-supplement-14.xlsx-Sheet1-Unnamed_20

Genes (89): DBF4B SH2D1B GSAP PTTG1 PEAR1 SPON2 EFNA5 KIR3DS1 GIMAP8 PDE3A KIF16B SLC46A2 NCKAP1 ERC1 FKBP5 DLL4 DPP3 MTCP1 FBXO25 CXCL5 SRL AHI1 KIR2DS2 LYZL1 SLFN11 CCL21 PCGF3 KIR2DS4 TBX10 HSPE1 NECAB2 EDN2 MMRN1 ZNF445 TBCEL PPIL2 RND1 CTPS2 MTCH2 ENTR1 PLEKHA5 GNG3 KRTAP12-3 LRIG2 PITRM1 MRPS21 ZNF483 SACK1G CCL3L1 TBC1D16 GALNT14 MERTK EGR1 NCAM1 TMEM169 PROK2 DDB2 SLC22A8 MED10 MAOB C1QB PCDH8 SLC20A1 FSTL1 ACO1 MACF1 ZNF391 MS4A4A VCAN HYKK HSPB2 MRPS7 WNK4 PSPH HSD17B14 ACCSL TRIM44 MYCT1 CHN2 HAVCR2 ZFP92 ARMC3 HSD11B1 MYL2 SOX2 STRBP APOC2 GALP CTPS1
Column: NIHMS650921-supplement-14.xlsx-Sheet1-Unnamed_25

Paper: PMC4565790
